Gene lists read by software from the paper's tables and supplementary files (Rummagene). Names were converted to human gene symbols, whatever the organism studied; row order is not kept.

Genes (86): ACTA1, ACTB, CAV1, CDH1, CDH11, CDH13, CDH3, CDH5, CDH6, COL11A1, COL12A1, COL14A1, COL15A1, COL18A1, COL1A1, COL1A2, COL3A1, COL4A1, COL4A2, COL5A1, COL5A2, COL6A1, COL6A2, COL6A3, CTNNB1, CTNND1, DCN, EPCAM, FABP4, FABP5, FAP, FASN, FBLN1, FBLN2, FBLN5, FBN1, FGA, FGB, FGG, FN1, ITGA1, ITGA11, ITGA2, ITGA2B, ITGA3, ITGA4, ITGA5, ITGA6, ITGA7, ITGAL, ITGAM, ITGAV, ITGAX, ITGB1, ITGB2, ITGB3, ITGB4, ITGB5, ITGB6, LAMA4, LAMA5, LAMB1, LAMB2, LAMC1, LUM, MMP14, MMP2, MMP8, MMP9, MSLN, MUC1, MUC16, NCAM1, PCDH1, PLOD1, PLOD2, PTK2, THBS2, TLN2, TNC, TNXB, TUB, VCAN, VCL, VIM, VTN
Column: elife-59442-supp1.xlsx-Supplementary_file_1a-Unnamed_1
Caption: hydroxylase (PLOD1 and PLOD2), and collagen-degrading matrix metalloproteinase (MMP2 and MMP9) (Figure 1A and **Supplementary file 1a**)  Proteomic, phosphoproteomic analysis, and clinical information of patient samples used in this study.(a) Selected differentially expressed cellular adhesion and ECM-related proteins in omentum metastasis (T) vs normal omentum (O). (b) 69 significantly downregulated phosphoproteins shared among three ΔITGA2 EOC cell lines. (c) Selected significantly down and upregulated phosphopeptides in comparison between ΔITGA2 and WT IGROV1 cells. (d) Clinical and pathological information of patient samples used in this study (e) Clinical and pathological information of patient samples in tissue microarray (TMA)

Genes (69): AHCTF1, AHNAK, AKAP11, ANK2, ARHGAP12, ARHGAP17, ARHGEF11, CCDC88A, CDK16, CEP131, CEP170, CHAMP1, COBLL1, CRTC3, DENND4C, DLC1, DOCK1, DOCK7, EEF2K, ELF1, ERCC5, FAM193A, FGD1, FKBP15, GATAD2B, GBF1, HERC1, IRF2BP2, KMT2A, LARP1, LMO7, MAP1A, MAP1S, MAP4, MAPK3, MARK4, METTL3, MICALL1, MYO18A, NDRG2, NHS, NHSL3, NUP153, PDHA1, PDZD8, PHLDB1, POGZ, PRKD1, PRR12, RAPGEF2, RB1, RBM33, RPRD2, SEC16A, SRCAP, SRGAP1, STAU2, STK10, SUPT6H, TBC1D9B, TMPO, TNS3, TP53BP1, WAC, WDFY3, WNK1, ZEB1, ZFYVE16, ZNF318
Column: elife-59442-supp1.xlsx-Supplementary_file_1b-Unnamed_2

Genes (29): ARHGEF17, ARHGEF5, BACH1, CAV1, CAV2, CTNNB1, CTNND1, DOCK1, DOCK8, ERBB2, IQGAP2, JUNB, MAPK1, MAPK3, MARCKSL1, MKI67, MYLK, PAK1, PAK2, PAK4, PTK2, PTPN3, SHC3, SIK3, SOS1, SRC, TJP2, TLN1, VCL
Column: elife-59442-supp1.xlsx-Supplementary_file_1c-Unnamed_1

Genes (2003): AAAS, AAK1, ABCC4, ABCC5, ABCF1, ABI1, ABI2, ABL2, ABLIM1, ABRAXAS1, ACACA, ACAP2, ACBD3, ACIN1, ACLY, ACSS2, ADAR, ADAT1, ADD1, ADD3, ADGRL2, ADNP, AEBP2, AFAP1, AFAP1L1, AFAP1L2, AFDN, AFF1, AFF4, AGAP1, AGAP3, AGFG1, AGPS, AHCTF1, AHNAK, AHNAK2, AIMP1, AJUBA, AKAP1, AKAP10, AKAP11, AKAP12, AKAP13, AKIRIN1, AKT1S1, AKTIP, ALDOA, ALKBH5, AMOTL1, AMOTL2, ANAPC1, ANAPC4, ANK1, ANK2, ANK3, ANKHD1, ANKLE2, ANKRD11, ANKRD17, ANKRD2, ANKRD26, ANKRD27, ANKRD33B, ANKS1A, ANKZF1, ANLN, ANXA1, ANXA2, ANXA4, AP2A1, AP3D1, APBA1, APBB2, APC, APPL1, ARAF, ARF3, ARFGAP1, ARFGAP2, ARFGEF1, ARFGEF2, ARFGEF3, ARFIP1, ARGLU1, ARHGAP1, ARHGAP10, ARHGAP12, ARHGAP17, ARHGAP21, ARHGAP23, ARHGAP29, ARHGAP31, ARHGAP35, ARHGAP39, ARHGAP8, ARHGEF10, ARHGEF11, ARHGEF12, ARHGEF16, ARHGEF17, ARHGEF18, ARHGEF2, ARHGEF35, ARHGEF40, ARHGEF5, ARHGEF7, ARID1A, ARID2, ARID3A, ARID4B, ARID5B, ARK2N, ARPC1B, ARPC5L, ARPP19, ARRB1, ASAP1, ASH1L, ASH2L, ASPH, ASPSCR1, ASXL1, ASXL2, ATAD2, ATAD2B, ATF1, ATF2, ATF7, ATF7IP, ATG16L1, ATG2B, ATG9A, ATN1, ATR, ATRIP, ATRX, ATXN1, ATXN2, ATXN2L, ATXN7L2, AUTS2, BACC1, BAD, BAG3, BAG4, BAG6, BAIAP2, BAIAP2L1, BAIAP2L2, BAP1, BAZ1A, BAZ1B, BAZ2A, BBX, BCAR1, BCAR3, BCKDK, BCL3, BCL7C, BCL9, BCL9L, BCLAF1, BCLAF3, BCOR, BCR, BICC1, BICD2, BICRA, BICRAL, BIN1, BLOC1S5, BMP2K, BNIP2, BOD1L1, BORCS5, BPTF, BRAF, BRAT1, BRD1, BRD2, BRD3, BRD4, BRF1, BRIX1, BTBD1, BUD13, C19orf33, C19orf47, C1orf116, C1orf198, C2CD3, C2CD5, C6orf132, C8orf33, CAAP1, CABIN1, CABLES1, CAD, CALD1, CAMK2D, CAMKK1, CAMKK2, CAMSAP1, CAMSAP2, CAMSAP3, CANX, CAP1, CARHSP1, CARMIL1, CARMIL2, CASC3, CASKIN1, CASKIN2, CAST, CAVIN1, CAVIN2, CBL, CBX1, CBX3, CBX4, CBX5, CBX6, CBX8, CBY1, CCAR1, CCAR2, CCDC14, CCDC149, CCDC6, CCDC61, CCDC8, CCDC86, CCDC88A, CCDC88C, CCDC9, CCDC93, CCDC97, CCDC9B, CCNB2, CCNE1, CCNK, CCNL1, CCNL2, CCNT2, CCNYL1, CD2AP, CDAN1, CDC23, CDC25B, CDC27, CDC40, CDC42BPA, CDC42EP1, CDC42EP4, CDC5L, CDC6, CDCA2, CDCA3, CDCA5, CDCA7, CDK1, CDK11A, CDK11B, CDK12, CDK13, CDK14, CDK16, CDK17, CDK18, CDK2, CDK5RAP2, CDR2, CDV3, CDYL, CEBPB, CENPB, CENPC, CENPF, CENPT, CEP112, CEP131, CEP170, CEP170B, CEP192, CEP43, CEP55, CERT1, CETN2, CFL1, CGN, CHAF1A, CHAF1B, CHAMP1, CHCHD3, CHD1, CHD3, CHD4, CHD8, CHORDC1, CIAPIN1, CIC, CIZ1, CLASP1, CLASP2, CLASRP, CLDN6, CLEC16A, CLINT1, CLIP1, CLIP2, CLK3, CLK4, CLMN, CLN3, CLN6, CLSPN, CLTC, CNKSR1, CNNM3, CNNM4, CNOT12, CNOT3, CNOT4, CNTROB, COBL, COBLL1, COG5, COIL, COPA, COPB2, COPRS, CPEB2, CPEB4, CPNE8, CPSF4, CPSF7, CRACD, CRACDL, CREB1, CREBBP, CRELD2, CRIP2, CRK, CRKL, CRTC1, CRTC2, CRTC3, CRYAB, CRYBG1, CRYBG2, CRYBG3, CSDE1, CSNK2B, CSPP1, CSTF2, CSTF2T, CSTF3, CTBP2, CTCF, CTDSPL2, CTNNA2, CTNNB1, CTNNBL1, CTNND1, CTPS1, CTTN, CTTNBP2NL, CUL4A, CUL4B, CUX1, CWF19L2, CXADR, CYP20A1, DAB2IP, DAP, DAPK3, DARS1, DAXX, DBF4, DBN1, DBNDD1, DBNL, DCAF1, DCAF10, DCAF5, DCDC2, DCLK1, DCP1A, DCP1B, DCTN2, DCUN1D5, DDA1, DDB2, DDI2, DDX10, DDX17, DDX21, DDX23, DDX3X, DDX42, DDX59, DEAF1, DEK, DENND1A, DENND4C, DENND5B, DENR, DEPDC1B, DEPDC5, DEPTOR, DFFA, DGAT1, DHX16, DHX29, DHX9, DIDO1, DIP2B, DKC1, DLC1, DLG5, DLGAP4, DLGAP5, DLX6, DMTN, DMXL1, DNAJA1, DNAJC2, DNAJC5, DNM1L, DNM2, DNMT1, DNTTIP2, DOCK1, DOCK5, DOCK6, DOCK7, DOCK9, DOK6, DOP1A, DOP1B, DOT1L, DPM1, DPYSL2, DROSHA, DSN1, DSTN, DTD1, DTL, DTNB, DTX3L, DUT, DYNC1H1, DYNC1LI1, DYNC1LI2, DYRK1B, DYRK2, E2F5, EAF1, EBAG9, ECT2, EDC4, EEA1, EEF1D, EEF2K, EFHD2, EHBP1, EHBP1L1, EHMT2, EIF2A, EIF2AK2, EIF2AK4, EIF2B4, EIF2S2, EIF3A, EIF3B, EIF3CL, EIF3E, EIF3G, EIF3H, EIF4A3, EIF4B, EIF4EBP1, EIF4EBP2, EIF4ENIF1, EIF4G1, EIF4G2, EIF4G3, EIF4H, EIF5B, ELAC2, ELAVL1, ELF1, ELF2, ELF4, ELL, EMD, EML1, EML3, EML4, EMSY, ENSA, EP300, EP400, EPB41, EPB41L1, EPB41L2, EPB41L4A, EPB41L5, EPHA2, EPN1, EPN2, EPPK1, EPRS1, EPS15L1, EPS8, EPS8L1, EPS8L2, ERC1, ERCC5, ERCC6, ERF, ERRFI1, ESCO2, ESF1, ESS2, ESYT1, ESYT2, ETFA, ETV3, ETV6, EVL, EXO1, EXOC1, EXOC3, EXOC4, EXOC7, EXOC8, EXPH5, EYA3, EYA4, EZH2, FAAP100, FAM117A, FAM117B, FAM120A, FAM168B, FAM193A, FAM193B, FAM53B, FANCD2, FARP2, FASN, FBH1, FBRS, FBRSL1, FBXL20, FBXO28, FBXO42, FCHO1, FCHO2, FGD1, FHOD1, FIGN, FIP1L1, FKBP15, FKBP3, FLII, FLNA, FLNB, FLNC, FLYWCH2, FMNL1, FMNL2, FNBP1, FNBP1L, FNBP4, FNDC3B, FNTB, FOSL1, FOSL2, FOXA1, FOXC1, FOXK1, FOXK2, FOXP1, FOXP4, FUBP1, FUBP3, FUNDC2, FXR1, FXR2, G3BP1, G3BP2, GAB1, GAB2, GAPVD1, GARRE1, GART, GATA6, GATAD2A, GATAD2B, GBF1, GDI2, GFPT1, GGA2, GGA3, GIGYF1, GIGYF2, GIT1, GLCCI1, GLRX3, GLYR1, GMEB2, GMPS, GNL1, GNL3L, GOLGA1, GOLGA3, GOLGA4, GOLGA5, GON4L, GORASP1, GORASP2, GPALPP1, GPATCH1, GPATCH8, GPN1, GPR143, GPRC5A, GPRC5C, GPRIN2, GPS1, GRAMD2B, GRB7, GRHL1, GRIP1, GRK2, GSE1, GSK3A, GSK3B, GTF2I, GTF3C1, GTF3C2, GTF3C3, GTPBP1, GTSE1, GULP1, GYS1, H1-2, H1-3, H1-4, H1-5, H4C1, HABP4, HARS2, HAT1, HAUS6, HBS1L, HCFC1, HDAC2, HDAC4, HDAC5, HDAC7, HDAC9, HDGF, HDGFL2, HDLBP, HEBP2, HECTD1, HELB, HELZ, HELZ2, HERC1, HERC2, HEXIM2, HID1, HIF1A, HIPK2, HIRIP3, HIVEP1, HIVEP2, HJURP, HMCES, HMG20A, HMGA1, HMGCR, HMGCS1, HMGN2, HMGXB4, HMMR, HNRNPA1, HNRNPA2B1, HNRNPA3, HNRNPC, HNRNPD, HNRNPH1, HNRNPK, HNRNPU, HNRNPUL1, HNRNPUL2, HOXA3, HOXA5, HPS4, HPS5, HSF1, HSP90AA1, HSP90AB1, HSPA4, HSPA8, HSPB1, HSPD1, HSPH1, HTATSF1, HTT, HUWE1, HYCC2, IARS1, IBTK, ICE1, ICE2, IFRD1, IGF2BP2, IGFBP3, IKBKG, ILF3, ILKAP, ILRUN, INAVA, INCENP, INF2, INO80B, INO80E, INPP5F, INPPL1, INTS1, INTS10, INTS12, INTS3, INVS, IQCE, IQGAP1, IQGAP3, IRAK2, IREB2, IRF2BP1, IRF2BP2, IRF2BPL, IRS1, IRS2, ISCU, ITPK1, ITPKB, ITPRID2, ITSN1, ITSN2, IVNS1ABP, JADE1, JADE3, JAZF1, JMJD1C, JPT1, JPT2, JUN, JUP, KANK1, KANK2, KANSL1, KANSL3, KAT6A, KAT8, KATNBL1, KATNIP, KCNJ16, KCTD3, KDM1A, KDM1B, KDM2A, KDM2B, KDM3B, KDM6A, KHDRBS1, KHSRP, KIAA0753, KIAA0930, KIAA1217, KIAA1671, KIDINS220, KIF11, KIF13A, KIF13B, KIF18B, KIF1A, KIF1C, KIF20A, KIF20B, KIF21A, KIF22, KIF23, KIF4A, KIFAP3, KLC1, KLC2, KLC3, KLC4, KLF3, KLF4, KMT2A, KMT2B, KMT2C, KMT2D, KMT2E, KNL1, KNOP1, KPNA2, KSR1, KTN1, L3MBTL3, LAD1, LAMTOR1, LARP1, LARP1B, LARP4, LARP4B, LARP7, LASP1, LATS1, LATS2, LBR, LCOR, LDLRAP1, LIG1, LIG3, LIMA1, LIMCH1, LIMD1, LIMD2, LIN54, LIN9, LMCD1, LMNA, LMNB1, LMNB2, LMO7, LNPK, LPIN1, LPP, LRATD2, LRBA, LRCH3, LRRC1, LRRC47, LRRFIP1, LRRFIP2, LRWD1, LSM12, LSM14A, LUC7L2, LUC7L3, LUZP1, LYSMD2, LYST, LZTS1, LZTS2, MACC1, MACF1, MACROH2A1, MAF1, MAL2, MAML1, MAP1A, MAP1B, MAP1S, MAP2, MAP2K1, MAP2K2, MAP3K1, MAP3K11, MAP3K2, MAP3K20, MAP3K3, MAP3K6, MAP3K7, MAP4, MAP4K2, MAP4K4, MAP4K5, MAP7, MAP7D1, MAP7D2, MAP7D3, MAPK3, MAPK8IP3, MAPKAP1, MAPRE1, MAPRE3, MARCKS, MARCKSL1, MARF1, MARK1, MARK2, MARK3, MARK4, MARS1, MAST2, MASTL, MATR3, MAVS, MB21D2, MBD1, MBD4, MCM2, MCM3AP, MCM4, MCM9, MCMBP, MCPH1, MCRIP1, MCRIP2, MCRS1, MDC1, MDH1, MDM4, MECOM, MECP2, MED1, MED13, MED19, MED26, MEF2D, MEPCE, MET, METTL1, METTL16, METTL3, MEX3D, MFHAS1, MGA, MIA3, MIB1, MIB2, MICAL1, MICAL3, MICALL1, MICALL2, MIDEAS, MINDY4, MINK1, MIOS, MIS18BP1, MISP, MISP3, MKI67, MKNK2, MKRN2, MLF2, MLLT1, MLLT3, MLLT6, MLXIPL, MNMIP1, MOB1B, MOCS3, MON1B, MORC2, MOV10, MPDZ, MPLKIP, MPRIP, MRGBP, MRTFB, MSANTD2, MSANTD3, MSH6, MSL1, MSL3, MSTO1, MSX1, MTA1, MTA2, MTA3, MTCL1, MTCL2, MTDH, MTFR1L, MTMR10, MTMR12, MTMR3, MTMR6, MTRR, MTSS2, MTUS1, MVD, MVP, MXRA7, MYADM, MYBBP1A, MYC, MYCBP2, MYEF2, MYH9, MYL12B, MYLK, MYO18A, MYO9B, MYOF, MYPN, MYSM1, N4BP1, N4BP2, NAA30, NAB1, NAB2, NACA, NADK, NASP, NAV1, NBEAL2, NBN, NCAPG, NCAPH2, NCBP1, NCK1, NCKAP5L, NCOA2, NCOA3, NCOA5, NCOA6, NCOR1, NCOR2, NDE1, NDRG1, NDRG2, NDRG3, NECAP2, NEDD1, NEDD4, NEDD4L, NEK1, NEK4, NEK9, NELFA, NELFB, NELFE, NES, NF1, NF2, NFATC2, NFATC2IP, NFIB, NFIC, NFIL3, NFKB1, NFKB2, NFX1, NHERF1, NHS, NHSL1, NHSL3, NIBAN1, NIBAN2, NIPBL, NME1, NME2, NMNAT1, NOL4L, NOL8, NOLC1, NONO, NOP2, NOP56, NOP58, NOS1, NPM1, NRBP1, NRDC, NRIP1, NSD1, NSD2, NSFL1C, NSUN2, NUCKS1, NUCLEOLIN, NUDT5, NUFIP2, NUMA1, NUMB, NUMBL, NUP107, NUP153, NUP155, NUP160, NUP188, NUP210, NUP214, NUP35, NUP50, NUP58, NUP88, NUP98, NUSAP1, NYAP2, OCIAD1, OFD1, OGFR, OGFRL1, OPHN1, OPTN, ORC1, ORC2, ORC6, OSBP, OSBPL10, OSBPL11, OSBPL1A, OSBPL3, OTUD4, OTUD5, OXR1, PABIR1, PABIR2, PACS1, PACSIN1, PACSIN3, PAK1, PAK1IP1, PAK2, PAK4, PALLD, PALM2AKAP2, PANK2, PANK3, PAPOLA, PAPOLG, PARD3, PARD3B, PARD6B, PARG, PARN, PARP1, PARP4, PATJ, PATL1, PAX8, PAXX, PBK, PBRM1, PCBP1, PCBP2, PCF11, PCIF1, PCM1, PCNP, PCNT, PCYT1A, PDCD4, PDCD6IP, PDHA1, PDLIM2, PDLIM5, PDLIM7, PDPK1, PDS5A, PDS5B, PDXDC1, PDZD8, PEA15, PEAK1, PELP1, PEX1, PFAS, PFKFB2, PFKFB3, PFKP, PGAM1, PGK1, PGM1, PGM2, PGM3, PGRMC1, PGRMC2, PHACTR2, PHACTR4, PHC3, PHF10, PHF12, PHF14, PHF2, PHF21A, PHF3, PHF6, PHIP, PHKA2, PHKB, PHLDA2, PHLDB1, PHLDB2, PHRF1, PHYHIPL, PI4K2A, PI4KA, PI4KB, PIAS1, PICALM, PIK3AP1, PIK3C2A, PIK3C2B, PIK3R2, PIKFYVE, PITPNM1, PITPNM3, PJA1, PKN2, PKP2, PKP4, PLCB3, PLCB4, PLCH1, PLEC, PLEK2, PLEKHA2, PLEKHA4, PLEKHA5, PLEKHA6, PLEKHA7, PLEKHF1, PLEKHF2, PLEKHG2, PLEKHG3, PLEKHG4B, PLEKHH2, PLEKHM1, PLIN3, PLIN5, PLK1, PNISR, PNKP, PNN, PNP, PNPLA2, POC5, POGZ, POLA1, POLA2, POLDIP3, POLE4, POLR1F, POLR1G, POLR2A, POM121, POM121C, POP1, POU2F1, PPAN, PPFIA1, PPFIBP1, PPHLN1, PPIG, PPIP5K1, PPIP5K2, PPL, PPM1H, PPP1CA, PPP1CB, PPP1CC, PPP1R10, PPP1R11, PPP1R12A, PPP1R12C, PPP1R13B, PPP1R13L, PPP1R14A, PPP1R14C, PPP1R18, PPP1R3D, PPP1R9A, PPP2R3A, PPP2R5D, PPP4R2, PPP4R3A, PQBP1, PRAG1, PRC1, PRDM2, PREX2, PRKAB1, PRKAR1A, PRKAR1B, PRKAR2A, PRKCH, PRKCI, PRKD1, PRKD2, PRKD3, PROSER1, PROSER2, PRP4K, PRPF31, PRPF38B, PRPF40A, PRPF40B, PRPSAP2, PRR11, PRR12, PRR5, PRR5L, PRRC2A, PRRC2B, PRRC2C, PSEN2, PSIP1, PSMA3, PSMA5, PSMB10, PSMB6, PSMD1, PSMD11, PSMD2, PSMF1, PTK2, PTK2B, PTMA, PTOV1, PTPN1, PTPN12, PTPN14, PTPN23, PTPN6, PTS, PTTG2, PUM1, PUM2, PWP1, PWWP2B, PXN, PYGL, PYGM, PYGO2, QRICH1, QSER1, R3HDM1, R3HDM2, RAB11FIP1, RAB11FIP2, RAB11FIP5, RAB3GAP1, RABEP1, RACGAP1, RAD18, RAD23A, RAD23B, RAD51AP1, RAF1, RAI1, RAI14, RALBP1, RALGAPA1, RALGAPA2, RALGAPB, RALGPS2, RALY, RANBP2, RANBP3, RANGAP1, RAP1GAP, RAPGEF1, RAPGEF2, RAPGEF3, RAPGEF6, RAPH1, RASAL2, RASSF7, RASSF8, RAVER1, RB1, RB1CC1, RBBP6, RBBP8, RBBP8NL, RBL1, RBM10, RBM12, RBM12B, RBM14, RBM15, RBM15B, RBM17, RBM23, RBM27, RBM33, RBM39, RBM4, RBM47, RBMS1, RBMX, RBMXL1, RBPMS, RC3H2, RCC1, RCHY1, RECQL5, REEP4, REPS1, RERE, RESF1, REST, REXO1, REXO4, RFC1, RFTN1, RFX1, RFX7, RGL2, RGS10, RGS12, RGS3, RIC1, RICTOR, RIF1, RIN1, RIOK2, RIPK1, RIPK2, RIPOR1, RLF, RLIM, RMDN3, RNF113A, RNF169, RNF214, RNF31, RNPEP, RNPS1, RPAP1, RPGR, RPIA, RPL12, RPL14, RPL15, RPL17, RPL18A, RPL21, RPL23A, RPL24, RPL28, RPL3, RPL30, RPL34, RPL4, RPL5, RPLP2, RPP30, RPRD1B, RPRD2, RPS2, RPS20, RPS27, RPS29, RPS3, RPS3A, RPS6, RPS6KA1, RPS6KA3, RPS6KA4, RPS6KB1, RPS9, RPTOR, RPUSD1, RRAGC, RRAS2, RRBP1, RREB1, RRM2, RRP1B, RRP8, RSBN1L, RSF1, RSL1D1, RSRC2, RTF1, RTKN, RTN3, RTN4, RUBCN, RUNDC1, RUNX1, RYBP, S100A13, SACK1B, SACK1D, SACK1G, SACK1H, SAFB, SAFB2, SAMD1, SAMD4B, SAMHD1, SAP130, SAP30BP, SASH1, SAXO6, SBNO1, SCAF1, SCAF11, SCAF4, SCAF8, SCAMP3, SCEL, SCFD1, SCHIP1, SCIN, SCML2, SCNM1, SCRIB, SCYL2, SDC1, SDE2, SEC14L1, SEC16A, SEC22B, SEC31A, SEC61B, SECISBP2L, SENP1, SENP2, SENP3, SENP6, SENP7, SEPTIN2, SEPTIN7, SEPTIN9, SERBP1, SET, SETD1A, SETD1B, SETD2, SETDB1, SETX, SF3B1, SF3B2, SFSWAP, SGPP1, SGTA, SH2D4A, SH2D5, SH3BP1, SH3BP5L, SH3D19, SH3GL1, SH3KBP1, SH3RF1, SHARPIN, SHB, SHC1, SHISA3, SHROOM2, SHROOM3, SHROOM4, SHTN1, SIK2, SIK3, SIN3A, SIPA1, SIPA1L1, SIPA1L3, SIRT1, SIRT2, SKA3, SKIC2, SKP1, SLAIN2, SLBP, SLC12A2, SLC12A7, SLC16A1, SLC20A2, SLC30A6, SLC35B2, SLC38A1, SLC45A4, SLC4A1AP, SLC4A7, SLC8A1, SLCO4A1, SLF2, SLFN13, SLK, SLTM, SLX9, SMAD2, SMAD3, SMARCA1, SMARCA2, SMARCA4, SMARCAD1, SMARCC2, SMARCD2, SMC4, SMC5, SMCR8, SMG7, SMG9, SMNDC1, SNAPIN, SND1, SNIP1, SNRK, SNRNP70, SNRPD2, SNTB1, SNTB2, SNUPN, SNW1, SNX17, SNX2, SNX29, SON, SORBS1, SORBS2, SORBS3, SOS1, SOWAHB, SOWAHC, SOX17, SOX6, SP1, SP100, SP2, SPAG1, SPAG9, SPAST, SPATS2, SPATS2L, SPDL1, SPECC1, SPECC1L, SPEN, SPHK2, SPICE1, SPINDOC, SPIRE1, SPIRE2, SPRY4, SPTAN1, SPTBN1, SQSTM1, SRC, SRCAP, SRF, SRFBP1, SRGAP1, SRGAP2, SRP72, SRPK1, SRPK2, SRRM1, SRRM2, SRRT, SRSF1, SRSF11, SRSF2, SRSF3, SRSF6, SRSF7, SRSF8, SRSF9, SSB, SSH1, SSH2, SSH3, SSR1, SSRP1, STARD13, STAT3, STAU2, STIM1, STIM2, STK10, STK11IP, STK17A, STK26, STK3, STMN1, STRIP1, STRN3, STUB1, STX18, STXBP1, STXBP4, SUDS3, SUFU, SULT2B1, SUMO1, SUPT20H, SUPT5H, SUPT6H, SURF6, SVIL, SYAP1, SYBU, SYMPK, SYNE1, SYNE2, SYNJ1, SYNM, SYNPO, SYNRG, SZRD1, TACC2, TACC3, TAF12, TAF2, TAF3, TAF4, TAF6, TAF9, TAF9B, TAGLN2, TALDO1, TANC1, TANC2, TANK, TASOR, TASOR2, TBC1D1, TBC1D10B, TBC1D15, TBC1D22A, TBC1D22B, TBC1D25, TBC1D2B, TBC1D4, TBC1D5, TBC1D9B, TBCE, TBKBP1, TCEA1, TCF12, TCF20, TCF3, TCOF1, TDP1, TEAD3, TENT4B, TEPSIN, TERF2, TERF2IP, TFAP4, TFDP1, TFE3, TFPT, TGFB1I1, THOC2, THOC5, THRAP3, THUMPD1, TIMELESS, TINF2, TJAP1, TJP1, TJP2, TJP3, TK1, TLE1, TLE3, TLE4, TLK2, TMCC3, TMEM115, TMEM40, TMEM94, TMPO, TNFAIP3, TNIK, TNRC18, TNS1, TNS2, TNS3, TOB1, TOM1, TOM1L1, TOMM34, TOMM70, TONSL, TOP2A, TOPBP1, TOPORS, TP53BP1, TP53BP2, TPD52, TPD52L1, TPD52L2, TPI1, TPR, TPRG1L, TPRN, TPX2, TRA2A, TRA2B, TRAF2, TRAFD1, TRAPPC12, TRIM24, TRIM25, TRIM28, TRIM3, TRIM33, TRIM47, TRIO, TRIOBP, TRIP10, TRIP11, TRIP12, TRIP6, TRMT1L, TRMT6, TRPC6, TRPS1, TRRAP, TSC2, TSC22D1, TSC22D2, TSC22D4, TSEN54, TSLIG2, TTC33, TTC7B, TTC9, TTF1, TTK, TTLL12, TTYH3, TWF1, TXLNA, TXLNG, U2AF2, U2SURP, UBA1, UBAP1, UBAP2L, UBE2J1, UBE2O, UBE2T, UBE4B, UBN2, UBQLN4, UBR1, UBR4, UBR5, UBTF, UBXN1, UCK1, UCKL1, UFD1, UIMC1, ULK1, UMPS, UNC45A, UNG, UNKL, URI1, USP1, USP10, USP14, USP15, USP20, USP21, USP24, USP36, USP40, USP42, USP43, USP45, USP6NL, USP8, UVRAG, VAPB, VASP, VAT1, VCAN, VCPIP1, VDAC1, VEPH1, VGLL4, VIPAS39, VIRMA, VPS13B, VPS13D, VPS50, VPS54, WAC, WASF1, WASF2, WASHC2C, WASHC4, WDCP, WDFY3, WDHD1, WDR11, WDR13, WDR20, WDR26, WDR33, WDR43, WDR44, WDR46, WDR55, WDR62, WDR7, WDR74, WDR75, WDR77, WEE1, WIPF2, WIPF3, WIPI2, WIZ, WNK1, WRAP53, WRN, WRNIP1, WTAP, WWC1, WWC2, WWTR1, XAGE2, XPO1, XPO4, XPO6, XRCC1, XRN2, YAF2, YAP1, YBX1, YBX3, YEATS2, YJU2B, YRDC, YTHDC1, YTHDC2, YTHDF1, YTHDF3, ZBTB20, ZBTB21, ZBTB48, ZC3H11A, ZC3H11B, ZC3H13, ZC3H14, ZC3H18, ZC3H4, ZC3H7B, ZC3HAV1, ZC3HC1, ZCCHC8, ZDHHC5, ZEB1, ZFAND5, ZFC3H1, ZFHX3, ZFP36, ZFP36L1, ZFP36L2, ZFP91, ZFYVE16, ZFYVE26, ZHX3, ZIC2, ZMYM1, ZMYM3, ZMYM4, ZMYND8, ZNF106, ZNF148, ZNF185, ZNF217, ZNF219, ZNF250, ZNF280C, ZNF280D, ZNF316, ZNF318, ZNF326, ZNF397, ZNF408, ZNF423, ZNF462, ZNF48, ZNF513, ZNF574, ZNF592, ZNF609, ZNF638, ZNF639, ZNF687, ZNF740, ZNF787, ZNF800, ZNRF2, ZRANB2, ZSWIM8, ZYX, ZZEF1, ZZZ3
Column: elife-59442-fig7-data1.xlsx-Source_Data_Phospho_OVCAR3-geneName
Caption: total proteome and phosphoproteome of ΔITGA2 and WT EOC cell lines (n = 3) (**Figure 7—source data 1**)  Analysis of phosphoproteomics in IGROV1, SKOV3, and OVCAR3 WT versus ΔITGA2 cell lines

Paper: PMC7541088
